Paper: PMC6925259
Gene lists read by software from the paper's tables and supplementary files (Rummagene). Names were converted to human gene symbols, whatever the organism studied; row order is not kept.

Column: 41467_2019_13646_MOESM6_ESM.xlsx-WES_SNV-GeneName
Caption: Single nucleotide variants were profiled by whole exome sequencing (WES) for **3**  Supplementary Data 3
Genes (455): NFXL1, MKRN1, RBM47, MYH13, TAF15, MAPK11, ZNF573, ZNF519, NKRF, COQ9, ZNF771, ZNF449, CDH3, TRIM71, DOCK2, WDR72, GNAI3, LIN7A, VARS2, ITPKA, EPHA2, EPHX1, FOLH1, TMEM70, KRAS, ADAM28, NAT8, FZD2, VPS36, INF2, DRG1, DOCK7, SIX2, RB1, KIF26B, RNF157, HSP90AA1, TNC, CYP4B1, SLC26A9, TRERF1, TMED10, EFNB1, CD2BP2, FGF17, IDH2, PGLS, TEX14, NPAS4, TRIM50, SPAG17, WDR1, ADGRF3, LRP2, TRPC1, HUWE1, DIP2B, AKAP9, DMD, DGKB, PDIA5, DCTN1, WDR64, SYNE4, DLGAP2, ALDH3B2, CHD4, TNN, ITIH1, UCP3, SLC25A53, DPP6, EPPK1, SND1, MDN1, LONP2, ZNF214, ZNRF4, TRAK2, SLCO2B1, TEX11, LUZP2, DNAH17, N4BP2L2, C19orf44, AHNAK2, RBM18, PKLR, TRPM6, CPNE5, TRAF3IP2, BCKDHB, DGCR8, TPO, KIF22, PLXNB2, SETD5, TOMM40, PCDHGB1, DHX15, PRKDC, MRTO4, NTSR1, DTWD2, DROSHA, TPH2, F5, SIN3A, KAZN, PPP1R9A, KCNK9, COPS5, DHX30, AP2A2, ARID1B, TBC1D32, CDS2, HDLBP, ANKRD10, PIAS3, HCK, RGS7, TCTN3, ZNF596, CHRNE, TMEM51, CST2, ACP5, PRH2, ITGB8, TRPM8, ZNF488, PIGG, DST, DVL1, FBXL19, MYH3, CROCC, ZNF57, STAG2, PDZD4, BBS2, SLC25A21, SLC4A9, PIK3IP1, CHRND, ZP3, VCAM1, DPF1, WDR97, NSMAF, NELL1, DHTKD1, DRD2, ANKS6, BSG, STAT5B, TOR1A, ABCD4, PCDHGA2, RTCA, MROH2B, CASZ1, GCN1, PPP1R13L, TASP1, SIGLEC14, ACSF3, CHST2, LMO7, YEATS2, PPP1CC, OCRL, RHPN1, NEXMIF, TGM3, PRF1, DLGAP3, ITGA2B, LRG1, NUMA1, CYS1, ZFPM1, CEP170B, MX2, MYCN, FSIP2, LETM1, PLCH2, CAMSAP3, NOA1, UTP20, ARHGAP32, CEP164, SLC17A8, NAV2, GRAP2, RIMS1, ESS2, SGTA, FCGBP, PRAMEF17, ZNF251, SYK, ARPIN-AP3S2, ODAD2, GRIA2, ALX1, HEATR3, PRAMEF1, ARB2A, MBD3, DPH1, OSBPL6, DUSP21, USP2, SH2D1A, SCAI, GK, ITPR2, CLIP3, NOS1AP, HNF4G, PLEKHM1, ZMIZ1, SLC9C2, LRIT3, CNOT1, TBX3, HBQ1, ABCC3, ZBTB33, ZNF804A, ATG7, TENT5D, RALGAPA2, IGSF10, NDUFA11, PREP, IRX4, FHOD1, NIPBL, HEATR1, ZNF614, AP3B1, LILRA3, DIS3L, IFT74, ZFHX3, SH3BP1, ZNF461, FRAT2, C3orf62, LINGO3, REXO1, OR8I2, NPHP4, ERCC3, CDK6, ZNF528, OXR1, PRSS36, TEX15, LRP1B, NWD1, ATP6AP2, OR10A2, NCR3, ZNF236, PHRF1, STARD9, NUP188, SERTAD3, TNR, MYOM3, DEAF1, MEI1, EML4, MASP2, TMEM101, SHTN1, FOXF1, CHST6, MX1, ZNF738, DCLK3, UNC80, AK7, SLTM, FBN1, REG3A, NLRP13, OR5T3, HOXD11, KRTAP2-2, ACSL4, DYNLL2, ZNF578, FAM168B, DCDC1, RDH8, HEY2, GPR107, ELFN2, SLC66A3, THSD7B, EIF5, EFCAB6, COL11A1, PROS1, STK24, OR10T2, PLOD1, FCRL5, GRIA1, DNM1, CHMP4A, FAM47A, RPS4Y2, AP1AR, MAX, CTNNB1, ACTB, SP7, GSE1, SLC39A5, KCNJ13, TYK2, BEND3, PTPRD, RANBP2, SYNGR2, SOD1, SALL3, TP53, PARP15, SMARCA4, TTN, POU6F2, SLC6A9, C19orf47, CACNG8, AIDA, LTBP1, NOX1, MASTL, DDX11, UNC5D, EDA, ESPNL, COL12A1, KLHL30, OR5K3, SIRT5, BRSK2, CLEC18B, PRR23C, NCBP1, NDUFA2, RP1, IGSF22, MROH1, STX11, SPTBN5, U2AF1, LTB4R, NONO, LEMD3, PFKFB2, ROR1, TGIF2LX, PURG, OFD1, IQCN, RYR2, SOWAHC, CFI, EML6, WNK1, C1orf87, CTCF, RALB, FGD5, FMNL1, MTNAP1, ZNF837, PCDH15, DIP2C, BTBD7, PTMA, MYOF, CCAR1, SIAH2, PPP1R14B, SLCO1B3, FMN2, NDRG4, EPHA5, CRISPLD2, ACTBL2, TTC9C, CUL7, COL6A6, LPO, CTNS, DARS1, DIS3L2, MYH14, SEMA5B, STK35, HSPG2, POGZ, JPH3, CCR9, BCORL1, ARSH, SEPTIN10, OR2B11, NKX2-1, STIM1, SCN9A, MYL1, USP48, TBR1, GGA3, GBX2, FAM151A, TAF8, SIX1, CREBBP, RRM1, MED16, EYS, IGF2R, CACNA1E, COL11A2, DDX53, TSNARE1, ARHGAP6, SIGLEC15, EEF1A1, LIMCH1, WNT4, PPP6R1, HELZ, PNLIP, OXER1, GNAS, PEG3, ANXA11, AMER1, ACTR6, KCTD20, COL7A1, APOOL

Column: 41467_2019_13646_MOESM6_ESM.xlsx-WES_Putative_INDELS-GeneName
Caption: Single nucleotide variants were profiled by whole exome sequencing (WES) for **3**  Supplementary Data 3
Genes (27): AKR1B10, NRDC, ARFGEF1, C1QTNF7, ADD2, ENTREP2, LPO, TRMT2A, RBM10, ITPKA, AMER1, PAX3, ADNP, WNK1, GLI3, JMJD1C, MAP6, CACNG8, HDAC10, DENND6A, TARS1, RHOC, SACK1E, CTNNB1, TECRL, USF2, MUC17
